Gene lists read by software from the paper's tables and supplementary files (Rummagene). Names were converted to human gene symbols, whatever the organism studied; row order is not kept.

Genes (21): CDKN2B CDKN2A IFNB1 KLHL9 IFNA5 IFNW1 IFNA16 ACO1 IFNE IFNA2 MTAP IFNA8 PLAA IFNA6 IFNA21 IFNA10 IFNA17 IFNA14 TUSC1 IFNA1 IFNK
Column: bjc20137x1.xls-supp-table2-Unnamed_1; bjc20137a.nxml--Geneb
Caption: Click here for additional data file

Paper: PMC3619272
